Paper: PMC8384420
Source: Rummagene, which extracts columns of genes from supplementary tables. Genes are given as human symbols even where the study used another organism, and not in the table's order.

Column: elife-67308-fig5-figsupp2-data1.xlsx-Ward_C-Unnamed_0; elife-67308-fig4-figsupp1-data1.xlsx-Ward_C-Unnamed_0; elife-67308-fig2-figsupp2-data1.xlsx-Ward_C-Unnamed_1; elife-67308-fig4-data1.xlsx-Ward_C-Unnamed_0
Caption: Distributions of number of individuals on all wards infected by each individual, as inferred under a model in which no padding for HCW locations was included, alongside fits to these data using Poisson and Negative Binomial models
Genes (10): C5, SUPT20H, C6, C9, C2, C7, PLAC8, C12orf57, C4A, C3
